Gene lists read by software from the paper's tables and supplementary files (Rummagene). Names were converted to human gene symbols, whatever the organism studied; row order is not kept.

Genes (1099): KIAA0825, FLT3, CUBN, PLCL2, GIPC2, RFTN1, IMMP2L, NIM1K, NSUN7, MFAP1, TENM3, GPR25, USP46, MYO16, E2F3, PFKFB3, CEP170B, NFATC1, TWIST1, LRRC32, NHSL1, CUL3, PLEKHH2, RNF11, TCHH, GRB10, ARHGEF17, PLXDC2, TNIP3, HIP1, METTL21A, PEX14, ITPR1, BANK1, IKBKB, PRDM10, KCNH8, AGAP1, SRD5A2, SATB2, POU2AF1, RBM27, HS3ST5, VWDE, ZNF717, MCM5, QTMAN, COL2A1, ACKR3, DDX10, GNG2, TDRD1, MTMR14, CXCL13, PNLIPRP1, ST3GAL1, KCNN2, CACNA1D, DRC9, SPOCK3, EPHB2, SYTL2, NVL, DGKH, BMP2K, ASB3, ADHFE1, KCNS3, SORL1, ADAM12, ZNF318, HACD2, CFAP20DC, PIEZO2, WARS1, TP63, SERTAD2, FUT8, RERE, DIO2, ADAM23, DLC1, ZNF532, OXTR, CLIP1, PTPRD, ZDHHC14, CLIC5, POU2F1, VASH2, BBS12, SIK3, IQSEC1, PDE4B, EIF5A2, PTMA, KRABD1, FAM151B, TRIB3, SYPL1, LRRC8B, PLCXD3, ARID5B, MEAF6, CMPK2, DCLK2, NUCB2, SP100, CDON, LSP1, ATE1, LIMS1, CRIM1, MTRR, NCK1, LHX2, CREB5, PRKAG2, CPA6, CDC16, TMEM67, GRIA4, SLC14A2, RB1CC1, PLA1A, NIBAN1, NDRG4, GRM8, MYO5B, RREB1, DNAAF9, CYB5A, ITPR2, THBS4, STARD3NL, BBX, DNAL1, CSTPP1, PLA2G7, IGF2, SIPA1L3, RASGEF1B, PPP2R3A, TSHZ2, DUSP7, KCTD8, RGPD2, SH3GL3, PDZD8, RB1, FER, TJP2, SEMA6D, TUSC3, COLEC12, ATP8B4, ZNF407, SORBS2, EDNRB, CTNND2, GRAMD1B, PLXNC1, ZBTB7C, QRSL1, PIK3C3, ITPK1, PRDM1, S1PR4, KIAA1328, FGD6, CHST11, ATP6V1C1, TRPM7, RAI14, SLC35D4, GREM2, GPATCH2, ASH1L, HDAC4, TGFBRAP1, BHLHE40, DPY19L1, CLEC16A, TANC1, CMBL, GAREM1, AEBP2, SRGAP1, SLC30A8, HTR5A, DYNC2H1, TEAD1, GPR141, CLHC1, ATP6V1H, ANKS1A, GALNT17, AGO3, RBM33, BMPER, TACSTD2, TBPL2, C5AR1, AHCTF1, H4C13, FHIP2A, ATG2B, PID1, EYS, LIMK1, TMEM209, TBC1D4, VGF, IFNAR2, FBXL13, LIMCH1, SNX6, TNPO3, STXBP5, PTHLH, VPS33A, DST, RALGDS, PLOD2, RBM17, NLE1, TOP1MT, CCNY, DNM2, JAZF1, GRIN2A, NFE2L2, ST7, THRB, HIPK2, WNK1, GPM6A, HERC3, ALK, ARHGAP10, NCOA1, RASA3, POLE, PRCP, ATP9A, AP5S1, NTM, TDO2, PTGER2, TRIP11, SNX29, HELLS, B4GALT1, TLE4, PLCB1, MYO5C, SCIMP, ANKRD44, STK39, TTC32, ARHGAP21, TSPAN12, TNNI3K, KIRREL3, SNX7, TOM1L1, PTPRK, CCDC126, MYCBPAP, RASSF3, ARHGAP32, DRAM1, AIG1, CDC42SE2, RPRD1B, WDR20, LIFR, DUSP22, RNF180, ACSS1, STX8, CDH18, UTRN, LAMA3, CDH2, IZUMO3, CNTN4, TIMM21, BCAT1, COQ2, USP20, RALYL, FAM171A1, ITGA2, BANP, CUEDC1, NSMCE2, TMEM175, CDK12, PALLD, NDUFB9, NAALADL2, CTTNBP2, GATA6, LCORL, TBC1D2B, USP36, JARID2, DOCK9, DAPP1, CLNK, MIPEP, CD226, BATF3, ATG5, SYK, DCUN1D2, NTNG1, M1AP, GBP1, ITM2B, BICD1, PLSCR4, ICA1L, PIP5K1B, AMOTL1, THADA, ALPK2, ADGRB1, AFF3, TTC13, USP6NL, FGF12, ALKBH8, IL21R, GLRB, RIPOR2, INPP4B, MAP2, SYNDIG1, TRPM3, DUSP16, CPED1, DLGAP1, SNX30, NSF, PITX2, LIPG, MLIP, GOLGA5, RALGAPA1, GOLGA8A, TMEM200C, TNFAIP8, DAAM1, ADAMTS9, MTSS1, GPC5, TM9SF3, GAS7, CEP192, DOCK1, CABLES1, PRICKLE2, TNFSF11, LRRFIP1, C8orf34, SMYD3, RRAS2, LRRC27, DHX57, MS4A1, AP1S3, SEC61B, GALNT5, ABLIM1, UBE2V2, ARID4A, BCAR3, TOX2, GSR, ERBB4, SAMD3, CCN6, ANKS1B, PEX5L, PCLO, GOLGA4, PDSS1, RPGRIP1L, KDM4C, CAMSAP2, CHSY1, MDFIC, ICOS, PLG, CYP1B1, BNC2, GCNT2, HPSE2, ARRB1, CADM1, NIPAL2, PCDH7, NUBPL, ITSN2, PCMTD1, ANKRD28, SEPTIN3, GRID1, ZNF521, TMOD1, KIF26B, ARHGEF35, CRTAP, TRAF3, EFNB2, EFR3A, OSR1, OXR1, SLC27A6, ACOXL, PARD3B, NXN, NRDE2, STEAP4, AKAP3, CD6, SEL1L, LYRM7, PLD1, PHTF2, ARHGEF3, ZC3HAV1, ATP8A1, NRG1, ADAMTS19, MTAP, EFNA5, MBD5, ADGRL3, MCC, FIP1L1, SGIP1, CDKAL1, RPS6KA2, MRM2, ADAM32, RNH1, LTO1, CNTN5, TMEM243, CCDC127, ZNRF3, LRRC43, WDFY2, RNF125, NPHP4, SGMS1, KDM7A, AKAP13, KCNK1, IKZF1, SHQ1, STXBP6, ARHGAP42, MYRIP, BCL2, NRG3, FAM241A, STON2, DSG2, IPO11, WRN, RPS6KC1, CD96, COL22A1, LAP3, CFAP251, NECTIN3, EPB41L3, ANKFN1, SYNE3, ADAM29, SH2D4A, KCND2, CLDN10, ZNF280D, EMB, ZC3H3, COL24A1, ENTREP2, PTDSS2, ZNF516, BRD10, ABCB1, RAB20, OAT, VPS13B, CRADD, EHHADH, GOLGA7, TTC23, SPAG16, IRS2, METTL21C, DYM, KPNA6, ACSL5, ZNF695, ST18, SAMSN1, FARS2, CARD19, EEIG2, HSPA12A, CWC27, DNAI7, PRPF40A, ROR2, PPFIBP1, FABP5, PRICKLE1, GALNT1, TAS1R1, ABCC4, KIF13B, TMEM245, CCNK, ATXN7L1, L3MBTL1, CXCL12, DAPL1, NCK2, ERI2, PRDM13, GLB1, MTCL1, SLCO6A1, MGAT5, TG, GPR37, CARM1, SCAF8, EXOC6, RGS17, IKZF2, TMEM51, PDE4D, SHTN1, GLG1, MAPK8, GCC1, RALGAPA2, SLC25A48, LOXL2, ANKHD1, SNTG2, RNF216, PLPPR1, TMEM229B, ETV6, OXCT1, RIF1, CNBD1, ST6GALNAC3, FEZF1, CGRRF1, TJP1, ATP11A, MSH2, CCDC88C, USP28, CORO2B, SMAD5, CTRB1, FAM194C, DLG5, CHAMP1, EML5, HMBS, PCOLCE2, REG3G, IL10RA, NME7, VOPP1, PPP4R3A, CEP112, JCAD, CCDC88A, COCH, TNNI1, COG4, TMEM270, RAP1GDS1, ARB2A, SEPTIN5, NDFIP1, SLCO5A1, ZDHHC19, ART3, SNX25, STMND1, GTF2E2, SLC25A21, MFRP, INVS, UROS, FCGR2B, MAFB, YY1, PLAAT1, PSTPIP2, CCL28, DTNA, THAP12, USP24, ADGRL2, FOXP1, HEXA, NHLRC2, CAMP, RIOK1, INTS7, DUSP12, MSH4, MAML2, UBAC2, ASAP1, GTF3C6, ZEB2, CREB3L2, IFITM10, ENTPD1, INTS4, EPHB1, GFRA1, STK17A, EPAS1, ADD1, MYCBP2, CALN1, NAV3, LPCAT2, TMEM156, FIS1, ASB2, SORCS1, KCTD19, AK4, CREBL2, ANKFY1, AGTPBP1, MAGI2, FGD3, INTU, SMARCE1, EGFLAM, TRIM58, MXRA7, KLF12, SCD5, UPF2, TP53I11, PPP1R14C, GPC6, LDB2, DGKZ, EPHA7, PRKG1, ARPIN-AP3S2, PPP1CA, RNASE6, METAP1, PTP4A2, CYP46A1, MAML3, BTBD9, TACC1, WDR59, UBE2D1, FGF5, TMEM168, DRD2, GRIA2, PRDX1, TMCO4, BIRC2, NCOA7, MOCOS, KCNT2, FRMD3, CHLSN, GOLIM4, TSPAN5, PTPRM, VSTM2L, ETS1, ESR2, RUFY3, ATM, ANO10, NFATC2, GUCY1A1, MEX3C, RFLNA, TUSC1, TRIQK, SMIM20, MOB3B, SPTY2D1, SLC22A23, CD86, SLCO3A1, NCEH1, JDP2, MS4A6E, AFDN, SLC9A9, TBC1D1, JPH1, B3GLCT, MYO9A, TTLL5, RHBDD1, PEG3, RAD51B, VEGFC, ENDOD1, WSCD2, LRP1B, ZAP70, IQGAP2, ASH2L, TMC1, CELF4, ATP11B, ARG2, MRPL15, MARCHF1, GNPTAB, NMU, ADCK1, GPRC5A, RHOF, FBXW7, FOXO6, MSH6, TMEM161B, FSTL5, TDP1, RALA, ARL5A, UNC80, RAD54B, NBAS, SLC1A2, TNS3, AGA, ABCA8, HTR2B, PPFIA2, FSIP1, GHR, SPOCK2, MCTP1, CERS6, IQGAP1, MEIS2, SMYD4, BACH2, SIPA1L1, CNTN6, NFKB1, SLC35G2, NIPA1, APOLD1, RBMS3, SLC6A11, CRTC3, NPAS3, ELMOD1, CCKAR, DYNC2I1, DACH1, RYR1, GUK1, ATL3, TMEM132D, CMTM7, CTNNB1, NFIB, PARD3, USP8, TOGARAM1, EML1, WNT5B, PACS2, PLSCR5, NFX1, PRDM2, SHLD1, PARP9, GCNT1, ESRRG, PICALM, SETD2, ASIC5, NRCAM, YAP1, PMCH, SERPINF1, KLRG1, DOK7, ANKRD33B, FMN1, COQ8A, GTF2A1, RERG, FYB2, CAP2, RPL39L, CCR3, UACA, RPS6KA5, PPP2R2B, HFM1, PTPRJ, EFCAB11, CKB, PKP2, JAK1, BMPR1A, SBF2, TDRD6, RUNX3, TEX29, ATAD2B, HTT, PCCA, PATJ, SCAP, ULK4, PLAT, MED13, HECW2, ALOX5AP, PDGFC, FDX1, PIK3C2G, PDE2A, GRIK2, PEX2, STMN3, CTNNA2, TENM2, MTA3, PHLPP1, SGCD, STK24, INTS6, CNR1, DGKI, RGS8, ACSL3, PTPN4, DYNC1LI1, EP400, ZFAT, DDX59, NDUFA12, PAX5, TRMT9B, FOXP2, PPP2R2C, UBASH3B, CFAP58, PCDH8, ZMAT4, PRSS12, ANKRD18A, TMEM163, MPP7, GUCY1A2, RCAN2, TMEM131, GMDS, PTPN2, EFHC1, UVRAG, ZFHX4, FAM174B, KCTD12, GRIK4, ITGB1, FHOD3, BASP1, CLSTN2, CAMTA1, THSD1, PAPPA, SLC6A15, ARHGAP15, GLIS3, CDHR3, LYPLA1, XXYLT1, ARHGDIB, NTRK2, GPD2, PRR16, ALMS1, LMO2, RGS6, PREX2, SULF1, NFIA, LONRF1, SGPP2, FOXN3, DMRT2, CLDN11, SLC36A1, L3MBTL4, EXTL3, NAA40, RBM11, HEATR5A, CXCR5, DARS1, DUS2, ATOH1, PPM1H, MTO1, PARD6G, LRIG1, SMAD1, P2RY1, TNR, ADNP2, PAK1, ME3, RIN3, GATA4, PRPF39, C9orf72, SDCCAG8, TENT4A, NKAIN2, ERRFI1, EED, GNAL, SH3RF3, KRTAP11-1, TRIM24, ABCB5, CHSY3, ZBTB44, TBC1D5, COL8A1, JAM3, CHGA, ARSG, PPP3CA, RSPO2, MME, SYT4, LGMN, PTPRT, TMPRSS5, PHLDB2, BLZF1, CCBE1, ARHGEF7, POT1, TBC1D31, DLG2, MANBA, CCDC191, HDGFL3, TP73, PTPN14, SMCO4, H4C6, GAB2, LAYN, HIBADH, CEP44, SPMIP7, PLCH2, CFAP53, WHAMM, COL6A1, CDC42BPA, BEND3, MBNL2, TTC39A, XRCC5, EXT2, CYB5R2, SLC1A4, TGFB3, CBLB, TLN2, GAD1, RORB, CBFA2T2, DNAH11, SND1, U2SURP, RSRC1, NXPH2, WASHC4, RSAD2, PTH2R, MC2R, TGFB2, CNTNAP2, ACTN1, SH3RF2, SYTL1, DNM1L, FASTKD5, LRRC4C, HABP4, ZC3H14, CXCL1, IL20RB, DENND1A, ANGEL1, TMEM232, EOGT, FLOT1, TRPM6, MAP6, GALNTL6, DNAJC8, SH3GL2, GALNT7, OPCML, SMAD4, RABGAP1L, C11orf65, SDK1, SLIT3, EMCN, PTPRR, LEKR1, SPINK2, DGLUCY, AGFG1, ABI3BP, PRDM4, ZNF273, LAT2, PRIMA1, SUSD6, ERGIC1, MYBPC1, NTSR1, ARHGAP29, NRXN1, COL4A4, CADPS2, NAALADL1, ZNF33A, PXK, CIP2A, LYPD6, SESN1, PREP, CEP128, HECA, GOLGA8B, NXPE2, DPF3, ARID1B, NCOA2, SPHKAP, SLCO2B1, EXT1, TTC7B, TIAM2, TRERF1, CES1, MTUS2, BATF, ZNF107, SLC2A13, STRN3, APP, MIPOL1, WDR91, PRKCH, L3MBTL3, CD2AP, ZBTB21, MCM9, FRMD4B
Column: bloodBLD2020007899-suppl5.xlsx-diff_ABT199_MACS2_q_0_01_union-GRCh37_tsSymbol
Caption: Click here for additional data file

Genes (1094): KCND2, POLE, C5AR1, BBX, BICD1, PLXDC2, CKB, BRD10, MXRA7, GLRB, CADPS2, SCAP, TRIM58, FSIP1, ZNF273, TRPM6, PMCH, EMCN, GTF3C6, SLCO3A1, UVRAG, EXT1, MTUS2, USP6NL, FOXP1, PEG3, LAYN, ZMAT4, CREB5, RBM27, CGRRF1, ULK4, CPA6, LOC124906010, PPP1CA, EPHB2, CBLB, SATB2, RSPO2, RNASE6, RGPD2, MIPEP, SGCD, SPINK2, JARID2, RUNX3, EFR3A, HACD2, DNAJC8, RNH1, KIAA1328, NXN, KDM4C, CXCR5, PLAAT1, ADNP2, CFAP58, SPOCK2, EIF5A2, WNK1, DNAAF9, WDR91, STXBP5, DOK7, BATF, CAMSAP2, TCHH, TNNI3K, CXCL12, HTT, AFDN, GLIS3, INTS6, DYNC1LI1, WSCD2, XXYLT1, GALNT7, TNFSF11, AEBP2, HECA, ZEB2, PTPRD, TNS3, NRDE2, FCGR2B, ARHGEF7, DOCK9, NTNG1, SMAD5, GRB10, PTH2R, CLHC1, DAAM1, KIF26B, ST6GALNAC3, HIP1, TDRD1, ALK, THSD1, QTMAN, YAP1, CCBE1, ATG5, TMEM243, THRB, FGD3, PALLD, SEL1L, MCC, WNT5B, TIMM21, LGMN, RHOF, PREP, ADHFE1, GMDS, ARB2A, OXTR, STRN3, MC2R, EFNB2, TMEM245, SGIP1, CCDC88A, CHSY3, GBP1, AGAP1, DGLUCY, PICALM, DUSP7, RPS6KA2, RCAN2, PNLIPRP1, TRIQK, ACOXL, MEIS2, NDUFA12, FRMD3, CSTPP1, CAMTA1, MYCBPAP, TMEM51, RBM33, SP100, BCL2, RREB1, SH3GL2, ATXN7L1, SESN1, PCOLCE2, ETV6, CD6, FASTKD5, MEAF6, FSTL5, LRRC43, SERPINF1, HELLS, TDP1, PLAT, MEX3C, RUFY3, EYS, RBM11, TMEM132D, ME3, DCUN1D2, GREM2, SYNE3, COL4A4, CDC16, MYO16, HABP4, TIAM2, ARPIN-AP3S2, CNTNAP2, CYB5R2, CPED1, PTPN2, ZDHHC14, MAPK8, CD226, GLG1, UROS, PAPPA, PIK3C3, NAA40, FABP5, WDFY2, NCEH1, IKBKB, IRS2, TTC7B, NVL, THADA, PLXNC1, PTPN4, TMEM229B, EXT2, ARHGEF3, SLC30A8, TSPAN5, TBC1D31, MME, MTMR14, MTAP, AP1S3, HTR5A, PIP5K1B, COLEC12, TWIST1, SGMS1, JAK1, ANKFN1, SMAD1, ADAM12, ZNF280D, HIPK2, MTCL1, CRADD, GNPTAB, TBC1D5, PLA1A, LRRC27, ZAP70, IZUMO3, IQGAP2, ENDOD1, IKZF2, SLC22A23, TBC1D1, HERC3, RALGAPA2, C8orf34, RB1, NME7, ATP9A, DUSP16, CUL3, LIPG, MS4A1, RRAS2, MCTP1, ITPK1, DPY19L1, CALN1, EHHADH, ZNF695, GTF2A1, DYM, SHLD1, CHLSN, ANKRD44, FER, HSPA12A, CNTN6, ACTN1, RIN3, NCOA2, WARS1, CCNK, BMPER, NUBPL, DLG2, RIF1, GALNT17, USP24, CFAP251, SIPA1L1, P2RY1, SLC6A15, AGTPBP1, HTR2B, FARS2, RBMS3, CHGA, LRRC4C, OAT, NAALADL1, MTA3, DLG5, GNAL, MOCOS, ICA1L, NBAS, FAM151B, ABLIM1, GPC6, FAM171A1, GAD1, UPF2, CTTNBP2, EFNA5, PTHLH, AGO3, COL6A1, XRCC5, IFNAR2, NSF, CYP46A1, MYCBP2, MRPL15, ITM2B, MBNL2, PCDH7, ADD1, PLA2G7, HEATR5A, YY1, FLOT1, MYO5B, TTC39A, DLC1, IPO11, VGF, MGAT5, TRAF3, PCDH8, STK39, NCK2, FOXP2, NIBAN1, ADGRL2, ARID1B, SLC25A21, PDSS1, NPHP4, C9orf72, RB1CC1, COQ2, TOX2, PLD1, CLNK, ERRFI1, SND1, TUSC1, GALNTL6, OXCT1, OXR1, ACKR3, LTO1, SIK3, GALNT1, DDX59, FOXO6, DYNC2H1, NTRK2, HS3ST5, BHLHE40, GALNT5, NCK1, ACSL5, JPH1, TMEM271, CADM1, GRIN2A, RPL39L, PTPRM, DNAH11, DLGAP1, STK24, RGS6, IKZF1, ITPR1, CLDN10, GPM6A, PTPRT, FAM174B, ATP11A, SH3RF2, GPATCH2, HECW2, CDH18, TMPRSS5, EP400, MBD5, KPNA6, TMOD1, ASIC5, BACH2, CRTC3, MOB3B, ELMOD1, ZNF532, TANC1, MSH2, MAP6, PLG, OPCML, SUSD6, RPS6KA5, TOGARAM1, MSH6, MFRP, TMEM209, VASH2, SCIMP, ALKBH8, SDCCAG8, TMEM156, NHSL1, TRIM24, CHSY1, TEX29, HFM1, PPP4R3A, EGFLAM, LONRF1, IFITM10, APOLD1, TTC13, BANK1, SLC1A2, POU2F1, STON2, MTRR, RFTN1, NRCAM, CCDC191, ZFHX4, ANO10, MAML2, NFATC1, COL8A1, LIMK1, LIFR, PEX14, ZNF516, PTGER2, SNX6, DGKI, FYB2, RNF11, SPAG16, KCNK1, FBXW7, CTRB1, ENTPD1, JDP2, EDNRB, CDH2, GRIA2, IL10RA, SMIM20, ATAD2B, ARID5B, CNTN4, TNR, PPP2R3A, GAS7, KCTD8, U2SURP, TGFB3, RERG, PLCL2, LRP1B, TSHZ2, ROR2, WDR20, EMB, PTMA, POT1, SLC14A2, LPCAT2, PRKCH, RABGAP1L, ADAM23, SAMD3, SLC6A11, GRM8, PKP2, COL2A1, SLC27A6, KLRG1, SLCO5A1, AK4, PTDSS2, MRM2, KIAA0825, METTL21C, DYNC2I1, SETD2, ARHGEF17, KLF12, GRID1, NRXN1, ESR2, MED13, CHST11, AGA, CFAP20DC, NCOA7, CLIP1, TNNI1, ZBTB44, ZNRF3, GUCY1A2, PLCB1, HDGFL3, TMEM270, LRRC8B, STARD3NL, EEIG2, CNBD1, TMEM200C, RSRC1, FMN1, FIS1, GPR37, ASB2, PDE4D, KCNT2, DTNA, EML1, PRDM10, PHTF2, PEX5L, VEGFC, TACC1, TBC1D4, EPAS1, TNIP3, INPP4B, CDK12, RALGDS, STK17A, PLOD2, UBASH3B, B4GALT1, TMEM163, NIPA1, RAD51B, STX8, ENTREP2, CLEC16A, GPRC5A, SORL1, SNTG2, PRDM13, KCNS3, PEX2, FHOD3, LEKR1, AMOTL1, PATJ, DAPL1, ITGA2, ANKS1B, BMP2K, ARHGAP15, METTL21A, PDGFC, LYPLA1, USP20, REG3G, NHLRC2, MFAP1, SH3RF3, VOPP1, ARG2, TDO2, ZNF107, PPP2R2B, CXCL1, BMPR1A, TMC1, ZFAT, PFKFB3, CACNA1D, CNR1, GAREM1, RSAD2, GTF2E2, GFRA1, ALOX5AP, DMRT2, SCAF8, NFKB1, CD96, TDRD6, ANKFY1, SLCO2B1, DUS2, ACSL3, CLDN11, TAS1R1, DRAM1, PTP4A2, DCLK2, CYB5A, TMEM175, CFAP53, USP8, ARHGAP21, PACS2, CRIM1, ABCA8, CEP170B, DDX10, NECTIN3, CERS6, RPS6KC1, SERTAD2, BCAR3, NXPE2, ANKRD28, TRIB3, USP28, VSTM2L, TJP1, DNM2, NXPH2, RYR1, BEND3, PDE4B, GCNT1, CDKAL1, TMEM232, POU2AF1, NAV3, IL20RB, CEP44, CWC27, APP, LRRC32, NFATC2, UACA, ZC3H14, PLCH2, GHR, ATP6V1C1, PRSS12, METAP1, SEMA6D, CYP1B1, CELF4, CDC42BPA, SBF2, UTRN, SHTN1, TGFBRAP1, MYO9A, PPP3CA, CMTM7, MLIP, LRRFIP1, COCH, SDK1, NMU, UNC80, SEC61B, STEAP4, NDRG4, SNX7, MAFB, PARP9, GLB1, GSR, PRDM4, LSP1, PPP2R2C, ADCK1, DRD2, PRPF39, LAP3, ESRRG, ARHGAP42, MAML3, ANKRD18A, TENM3, GOLGA4, DSG2, NLE1, SNX29, DHX57, ZNF521, ATP8B4, NSUN7, RNF216, ST7, AFF3, MTO1, LYRM7, RAP1GDS1, CD2AP, LHX2, ATOH1, CHAMP1, GPD2, TGFB2, PIK3C2G, ARHGAP29, LIMS1, NKAIN2, AIG1, RGS8, CARD19, PTPRJ, CCN6, TRPM3, ERBB4, CIP2A, DPF3, SLC36A1, WHAMM, SHQ1, PRKAG2, AKAP3, KIF13B, PCLO, SYNDIG1, RORB, HPSE2, WDR59, DNAI7, JAM3, CABLES1, PITX2, RASSF3, SLC1A4, SPHKAP, PPFIBP1, NTSR1, GPC5, PHLDB2, ATG2B, ARHGEF35, GCNT2, CD86, CARM1, SRGAP1, ERI2, ABI3BP, COL24A1, CRTAP, VWDE, MTSS1, TMEM131, B3GLCT, KRABD1, TM9SF3, SCD5, ATP11B, IQSEC1, MANBA, TRERF1, TTC32, ASAP1, THAP12, MSH4, GATA4, GOLIM4, ATE1, BBS12, TP53I11, WASHC4, CEP112, HEXA, PSTPIP2, WRN, ZNF717, SIPA1L3, PREX2, QRSL1, L3MBTL1, CXCL13, COG4, BATF3, TP73, MYRIP, LAMA3, SYPL1, HDAC4, TNFAIP8, PRICKLE2, S1PR4, PTPRR, CCR3, CREBL2, GATA6, PID1, CUEDC1, DARS1, NCOA1, SLCO6A1, CAP2, FAM241A, PARD3, NRG3, MYO5C, ARHGDIB, FLT3, ANKRD33B, GPR141, ABCB1, L3MBTL4, DOCK1, STMND1, ALMS1, DIO2, SEPTIN5, DENND1A, EOGT, TNPO3, MPP7, ZC3HAV1, ARID4A, TJP2, RAI14, PDE2A, FRMD4B, KCNN2, GRIA4, PTPRK, USP36, CORO2B, KIRREL3, DGKH, AP5S1, COQ8A, INTU, LMO2, EXOC6, TENM2, OSR1, NRG1, PRIMA1, TBC1D2B, SPOCK3, FUT8, RERE, VPS13B, PCCA, TMCO4, NTM, ADAM32, IGF2, LOXL2, SPTY2D1, ATP8A1, FBXL13, DNAL1, FGD6, PPFIA2, ADGRB1, ARL5A, RIPOR2, ARHGAP32, INTS4, STMN3, ANKS1A, SPMIP7, STXBP6, AGFG1, SEPTIN3, TACSTD2, SNX25, PLEKHH2, GAB2, ACSS1, ZBTB7C, RHBDD1, BTBD9, SYTL2, CCDC127, ART3, SH3GL3, VPS33A, CAMP, PCMTD1, CTNNA2, MCM9, NUCB2, ARRB1, KCNH8, TRIP11, TTC23, MS4A6E, LAT2, RALGAPA1, BCAT1, LDB2, RPGRIP1L, CCDC126, ATL3, ARSG, SLIT3, ADAMTS19, CREB3L2, GNG2, MDFIC, NFIB, ABCB5, RALA, SLC2A13, ETS1, MCM5, INTS7, RNF180, NFX1, FAM194C, TLE4, DST, ARHGAP10, GOLGA5, M1AP, LYPD6, FEZF1, ZBTB21, CDHR3, ANKHD1, GRIK4, RASA3, BNC2, ASH1L, PARD3B, SNX30, INVS, RAB20, BIRC2, PRPF40A, CTNNB1, NDUFB9, SLC35D4, ITGB1, ITSN2, SLC9A9, EPHB1, KDM7A, TP63, EML5, PHLPP1, TOM1L1, LRIG1, SH2D4A, SGPP2, ASH2L, GRAMD1B, ZC3H3, NDFIP1, PPP1R14C, ADAM29, SMAD4, UBE2D1, ST18, GPR25, RNF125, PPM1H, PRDM1, FIP1L1, ATM, RPRD1B, RBM17, LCORL, CCKAR, PLPPR1, SYK, TLN2, CMBL, RGS17, FHIP2A, SMYD3, MARCHF1, ST3GAL1, EFHC1, SMCO4, TG, TTLL5, FGF5, KCTD12, CEP128, NFE2L2, UBAC2, DUSP12, MAGI2, MIPOL1, KRTAP11-1, PTPN14, JCAD, ZDHHC19, CCDC88C, ZNF33A, PDZD8, GOLGA8A, BASP1, ICOS, NPAS3, CMPK2, TMEM67, PLSCR5, NIPAL2, SORBS2, C11orf65, RIOK1, MYBPC1, GOLGA7, EFCAB11, GOLGA8B, RASGEF1B, SMARCE1, MAP2, CNTN5, CLIC5, CES1, AKAP13, NAALADL2, PRKG1, PRICKLE1, CUBN, NIM1K, ATP6V1H, BANP, FDX1, CTNND2, TUSC3, ADAMTS9, PRCP, IQGAP1, KDM4F, SYTL1, ADGRL3, SYT4, SULF1, TENT4A, FOXN3, FGF12, CDON, DUSP22, ZNF407, EED, PARD6G, RALYL, CDC42SE2, GIPC2, THBS4, ERGIC1, SAMSN1, TMEM161B, SMYD4, JAZF1, GUCY1A1, GCC1, ANGEL1, UBE2V2, COL22A1, IL21R, HIBADH, ITPR2, AHCTF1, PAX5, CEP192, DRC9, CCNY, GUK1, TEAD1, ALPK2, CBFA2T2, NFIA, HMBS, ABCC4, CCL28, TSPAN12, SORCS1, EXTL3, NSMCE2, TOP1MT, PAK1, RAD54B, PXK, EPHA7, TBPL2, CLSTN2, DGKZ, ZNF318, IMMP2L, PLCXD3, LIMCH1, E2F3, BLZF1, USP46, PIEZO2, PRR16, KCTD19, TMEM168, TRPM7, SLC35G2, L3MBTL3, PRDM2, EPB41L3, TRMT9B, GRIK2, DAPP1, DNM1L, PLSCR4
Column: bloodBLD2020007899-suppl5.xlsx-diff_ABT199_MACS2_q_0_01_union-GRCh37_tsKg
Caption: Click here for additional data file

Genes (204): SLC35G2, TRPM4, EDNRB, GLRB, CLCF1, MAL2, KCTD8, TUSC1, PLPP2, CCR7, PSTPIP2, MPDZ, CAVIN1, FBXO17, PTP4A3, FGFR3, SPOCK2, TJP2, SLITRK5, ACY3, EEIG2, CD79A, TRABD2A, CORO2A, ELAVL2, RBM11, FAM171A1, TMEM144, PCID2, FAT1, PIK3AP1, KIAA1671, SH3RF3, ARMH4, PRKG1, ADAM11, FAM3B, IFITM2, GPR18, FNDC3B, CDH2, HACD4, STAT5A, TBC1D10C, INPP5J, DUSP5, MME, EFEMP1, LRRC25, PARD3B, BATF3, CAT, SLPI, RAB42, RAMP2, NR2F2, IKZF1, MS4A1, GFRA1, DLL3, FAM53B, TENM3, RBP1, FOXA1, IGFBP3, RBFOX1, EIF4EBP3, IGLL1, LIFR, KREMEN2, KLHDC8B, RPS6KA5, SFN, DIRAS1, STOX2, GEM, AKAP5, SNAI1, G0S2, AKAP12, MYRF, OPRL1, GPR171, JUN, MCL1, OR2W3, RUNDC3B, NID2, ENPP1, LARP6, RAB36, CA10, GDPD3, PLEKHA1, CPNE5, RUBCNL, NFKB1, STMN3, MAFB, TMEM108, MSRB3, AARD, DGKA, FAM178B, ELOVL7, CHST15, ZC3H12D, ITGB2, ARNT2, RAB34, FADS2, BATF2, ISG15, LGI2, MPZ, ADORA1, DCUN1D2, SLC35F1, MYO3A, GALNT17, WWC2, RAI14, DPP10, KLHL29, DACT1, MCOLN3, POU4F1, ETS1, ST6GALNAC3, ZNF560, SYTL1, PXK, UBAC2, ZC2HC1B, GABRG1, MAP2, OLFML2A, INKA1, VSTM4, APBA2, SECTM1, CALML6, SCN3A, PRSS51, VGF, PALLD, PPIC, TRIM22, FLYWCH1, SMAD6, TRNP1, TJP1, SULF1, GM2A, SLC2A4, MEP1B, TDO2, ELOVL3, SMC1B, SAMSN1, VPREB3, UACA, GATA4, PDGFC, PXDN, TEX14, WASF3, GAP43, GYPE, DCC, DLX6, BCAR3, ADAMTS3, WDFY4, PCDH9, PLAAT1, SORL1, LGALS9, CHODL, SHB, KRTCAP3, SYT11, IFITM3, CTDSPL, C8orf48, PLEKHG4B, DCLK2, TCHH, SEC14L1, EML5, ALDH2, BCAS4, ANKRD18A, PRKD1, SPATA6, MOCOS, BCL2, PEAR1, DIP2C, RGS19, RASGRP2, HDGFL3, CPXM2, STPG3
Column: bloodBLD2020007899-suppl2.xlsx-Sheet1-gene_id; bloodBLD2020007899-suppl2.xlsx-Sheet1-symbol
Caption: Click here for additional data file

Genes (107): TGFA, ITPRIPL2, CAMP, PHACTR1, IL21R, TAMALIN, BAIAP3, PABPN1L, USP2, BHLHE41, TRIM25, FAM43A, IL4R, TECTA, CCR7, EEIG1, N4BP3, PTPRS, PPP3CA, DTX1, PDIA2, ADHFE1, REL, FSTL3, SLC25A25, ASTL, RRAS2, VNN2, SNX9, ADGRL2, CD5, PARVG, LILRB4, PLAAT2, RARA, PDGFD, LTB, KCNJ3, ZNF704, TNFSF10, BTN1A1, IRF2BP2, PRKG1, EPCAM, TDO2, PHC1, EHD1, CLC, RTBDN, KCNMB2, CARMIL3, ESR1, MATN1, NECTIN1, HOXB2, HS3ST3B1, PLIN5, HLA-DMB, TNFSF8, SPIB, SAMD9, AEBP1, SORL1, LRRK2, SERPINI2, B4GALT1, BEND5, VPREB3, TNC, MAPRE2, ELAVL3, FOXP1, GADD45G, CELSR1, ZFP28, ZBTB16, CXCR5, FAM222A, GRIN2B, LAPTM5, SEZ6L2, TCF7, TRABD2A, SORT1, HFE, ADM2, ITPKB, HLA-DMA, BMP2, OLAH, SHISAL1, FCRLB, DNMBP, S1PR1, RFTN1, LAMB2, CTSH, NT5C3A, MAN1C1, ABR, ZBTB18, IGFBP4, EFEMP1, DPF3, DUSP10, ALOX5AP, GOLGA8S
Column: bloodBLD2020007899-suppl3.xlsx-supplemental_table-gene_id
Caption: Click here for additional data file

Genes (110): IGFBP4, ZNF704, VPREB3, ABR, SORT1, SORL1, LTB, LAPTM5, RRAS2, BMP2, HFE, TAMALIN, PTPRS, HLA-DMB, TGFA, B4GALT1, RTBDN, MATN1, ADM2, BHLHE41, GOLGA8S, BTN1A1, TRIM25, IRF2BP2, VNN2, ADRA2B, MARCKS, PPP3CA, TRABD2A, CCL5, DTX1, SLC25A25, FAM43A, TNFSF10, TDO2, ALOX5AP, SPIB, SEZ6L2, BEND5, SNX9, DPF3, EEIG1, ADGRL2, ZBTB18, HOXB2, ESR1, CTSH, LILRB4, OLAH, ELAVL3, ASTL, TNFSF8, USP2, EFEMP1, MAN1C1, ITPKB, PRKG1, IL4R, CD5, CXCR5, PDGFD, CELSR1, KCNJ3, PHC1, IL21R, PABPN1L, S1PR1, FCRLB, KCNMB2, REL, SAMD9, PARVG, RARA, EHD1, HS3ST3B1, PLAAT2, ITPRIPL2, DUSP10, PDIA2, LRRK2, N4BP3, NT5C3A, SHISAL1, PLIN5, CAMP, GRIN2B, ZBTB16, GADD45G, TCF7, RFTN1, ADHFE1, EPCAM, FSTL3, AEBP1, DNMBP, PHACTR1, FOXP1, FAM222A, CLC, TNC, TECTA, MAPRE2, LAMB2, NECTIN1, CARMIL3, ZFP28, SERPINI2, CCR7, HLA-DMA, BAIAP3
Column: bloodBLD2020007899-suppl3.xlsx-supplemental_table-symbol
Caption: Click here for additional data file

Paper: PMC8462405
